Source: Rummagene, which extracts columns of genes from supplementary tables. Genes are given as human symbols even where the study used another organism, and not in the table's order.

Genes (7): KRT9, KRT5, KRT4, KRT3, KRT10, KRT7, KRT1
Column: 12866_2024_Article_3508.nxml-Table_2-Strains; 12866_2024_3508_MOESM1_ESM.docx-2-Strains

Paper: PMC11514958
